Source: Rummagene, which extracts columns of genes from supplementary tables. Genes are given as human symbols even where the study used another organism, and not in the table's order.

Genes (5): ATF4, EIF2AK3, HSPA5, BCL2, DDIT3
Column: 10753_2021_Article_1577.nxml--Gene
Caption: Ex TaqTM II kit (Takara, Shiga, Japan). The primer sequences are reported in Table **1**  Primer Sequences (5′-3′)GRP78ReversePERKeIF2ɑATF4CHOPBcl-2BaxActin

Paper: PMC8956533
